Paper: PMC12030069
Gene lists read by software from the paper's tables and supplementary files (Rummagene). Names were converted to human gene symbols, whatever the organism studied; row order is not kept.

Column: pathogens-14-00366.nxml-Table_1-Gene
Genes (8): CCL11, IL5, TLR2, IL4, TLR4, IL13, IL17A, CCR3
